Paper: PMC5643431
Source: Rummagene, which extracts columns of genes from supplementary tables. Genes are given as human symbols even where the study used another organism, and not in the table's order.

Column: 41598_2017_13196_MOESM3_ESM.xlsx-Sheet1-Gene
Caption: Supplementary Table 4
Genes (167): RRS1 BUD31 CXCR1 HLCS CYP27A1 SNRNP35 TRNAU1AP TMEM200A ARAF SGCB FAM86B1 KCNJ12 GRIN3B CCDC47 NRAS TPRG1 LRIG1 OR2K2 ADGRG4 MAPK8IP2 GOSR2 HDAC1 NPPC RINL NDUFAF3 LAS1L NIBAN3 ANKRA2 KCNJ1 ARSB SPEM1 ZIC2 PA2G4 CFC1B SMARCAD1 ADAMTS8 ITGB1BP1 CCDC12 NMT2 PITX3 EHD2 DDX25 CTSF LCE4A HOXC11 RPLP2 OTOL1 KGD4 SLC39A8 MGAT4A HDDC2 STAT3 PTHLH BPIFB3 TMEM74 AASS ZCCHC9 SPINT2 DBX1 IQCK PRAME TAFA3 CMYA5 RBM10 RPL36A SCGB1C1 MEAF6 ALCAM CBFA2T3 DAPK1 CSH2 HPGDS ATP1A2 PTGER3 CRYAA SEBOX HSF2 BUB3 DEFB118 TPD52 CCL3L3 ZNRF2 TMEM50A KRTAP12-2 SMNDC1 TSPAN8 SLC4A4 CTTN ADGRF4 SLC16A4 GNGT1 SOX8 NLRC4 ERG28 MPP1 STXBP6 C2 RIIAD1 MBD2 CNBD1 IFNA13 TESMIN TBPL1 CC2D2A H2AC25 ACSL6 IKZF4 POGLUT1 LRP11 TTC22 PTGR3 ESR2 ANTXRL TMCO4 RIOK2 B3GNT5 ZNF680 TNFSF8 TCEAL5 TDRD12 TMEM196 MED10 VPS26C DDO INTS2 MYH7 SYP CXCR2 SLC35E1 NMUR2 PDSS2 TMEFF2 MICU1 GLB1L3 SSMEM1 NT5C3B NOP14 SS18L2 RWDD1 PROK2 OR6P1 ARX TCOF1 SEPSECS BLMH SH3BP2 FFAR2 MTMR14 RPS20 ACAT2 CACNA1A DYNC1I2 MYH1 HILPDA CYP4F12 KCNK9 TMC5 ADH5 C15orf40 ADRA1D SELENOK UGT2B4 C6orf132 NEK6 COL9A1 ZNF16 RAB13
